Gene lists read by software from the paper's tables and supplementary files (Rummagene). Names were converted to human gene symbols, whatever the organism studied; row order is not kept.

Genes (57): ABCG8, ABO, ADAMTS7, APOA5, APOB, APOC1, APOE, BCAS3, CDH13, CDKN2A, CDKN2B, CELSR2, CFDP1, CNNM2, COL4A1, COL4A2, CXCL12, CYP17A1, EDNRA, FES, FGF5, FN1, GOSR2, GUCY1A1, HDAC9, HHIPL1, HNF1A, ICA1L, IL6R, JCAD, KCNE2, KCNE5, LDLR, LIPA, LPA, MIA3, MRAS, MRPS6, NECTIN2, NT5C2, PCSK9, PDGFD, PECAM1, PHACTR1, PLG, PLPP3, RAPH1, SCARB1, SLC22A3, SLC5A3, SMAD3, SORT1, SWAP70, TCF21, TNS1, TRIB1, ZC3HC1
Column: fcvm-12-1502985.nxml-Table_2-Standarized_gene_name

Genes (501): AAK1, ABCA1, ABCG5, ABCG8, ABHD2, ABI2, ABO, ACAD10, ACER2, ACTL7B, ACTR2, ACTRT2, ACVR2A, ACVRL1, ADAMTS3, ADAMTS7, ADGRL3, ADORA2A, AFAP1L2, AGT, AKAP13, ALDH2, ANGPTL4, ANKRD13B, ANKRD31, ANKRD55, ANKRD6, ANKS1A, AP1M1, APOA1, APOA4, APOA5, APOB, APOC1, APOC3, APOE, ARAP1, ARHGAP15, ARHGAP20, ARHGAP21, ARHGAP26, ARHGAP42, ARHGEF12, ARHGEF26, ARID4A, ARL15, ARVCF, AS3MT, ASAP2, ASMT, ATF6B, ATG16L2, ATP1B1, ATP1B3, ATP2B1, ATP5F1E, ATPAF2, ATXN2, B9D1, B9D2, BCAP29, BCAR1, BCAS3, BET1L, BLM, BLTP3A, BMAL1, BMP1, BMPR1B, BORCS7, BRAP, BSN, BSND, BUD13, C11orf58, C12orf43, C1S, C2, C5, C8orf34, CABIN1, CAMSAP2, CAPN9, CARF, CASTOR1, CAVIN1, CCDC30, CCM2, CCNL1, CCT6A, CD109, CDC123, CDC25A, CDH13, CDH17, CDK12, CDK14, CDK8, CDKN1A, CDKN2A, CDKN2B, CELSR2, CENPW, CETP, CFAP161, CFDP1, CFTR, CHRNB4, CLDN5, CLOCK, CMIP, CNNM2, CNPY2, CNPY4, COG5, COL4A1, COL4A2, COL6A3, COPRS, COPS8, CORO6, CPLX4, CRHR1, CRIPTO3, CRTAC1, CTAGE1, CTR9, CTSS, CUX2, CXCL12, CXCL8, CXCR4, CYP17A1, CYP20A1, CYP46A1, DAB2IP, DAGLB, DCLRE1B, DDX59, DEFB127, DHX38, DHX58, DMXL1, DNAH10, DNAJC13, DOCK5, DOCK8, DOCK9, DOK7, DRC3, DUS4L, DYM, DYNC2H1, DYNLRB2, EDNRA, EFHD1, EHBP1, EHBP1L1, EIF2B2, EIF4H, ELL, ETV1, EXOC3L2, FAP, FARP1, FBN2, FDX1, FER, FES, FGD5, FGD6, FGF1, FGF5, FGFR2, FHL3, FHL5, FIGN, FKBP5, FLT1, FN1, FNDC3B, FOXC1, FOXL1, FTO, FURIN, GABBR1, GEM, GGCX, GID4, GIGYF2, GNPDA2, GOSR2, GP2, GPR149, GPSM1, GRB14, GUCY1A1, H2BC13, HBS1L, HDAC9, HDGFL1, HECTD4, HHAT, HHIPL1, HJV, HLA-DRB1, HMGCR, HNF1A, HNRNPD, HNRNPUL1, HOXC4, HPR, HS3ST2, HSD17B12, HSPB9, HTRA1, IBTK, IFIH1, IFT140, IGF2BP1, IL38, IL6R, ILRUN, INO80, IRX1, ITGA1, ITGB5, ITIH4, JCAD, KANSL1, KAT2A, KCNE2, KCNJ13, KCNK5, KCTD10, KDF1, KIAA0040, KLF2, KLF4, KLHL29, KSR2, LAMB2, LDAH, LDLR, LINGO4, LIPA, LIPC, LIPG, LMOD1, LNX1, LOXL1, LPA, LPL, LRATD2, LRP1, LRRC10B, MACC1, MAD1L1, MAD2L1, MAFB, MAGI3, MAP1B, MAP1S, MAP3K1, MAP3K11, MAP3K7CL, MAP7D3, MAP9, MARK3, MAT2A, MBTD1, MC4R, MCF2L, MCL1, MECOM, MERTK, MFGE8, MIA3, MICA, MITF, MMP13, MMP24, MMP9, MORF4L1, MORN1, MRAS, MREG, MRPL14, MRPS6, MRTFA, MSL2, MTAP, MTHFD1L, MUC22, MUCL3, MYH11, MYO15A, MYO9B, N4BP2L2, NAA25, NAT2, NBEAL1, NCALD, NCOA6, NDUFA12, NEK9, NGF, NME7, NOA1, NOS3, NPC1, NR2C1, NRP1, NRSN1, NT5C2, OAZ2, OIT3, OR52E4, OSM, OSR1, OTUD7B, PALLD, PARP12, PAWR, PCCB, PCIF1, PCNX3, PCSK9, PDE1A, PDE1C, PDE5A, PDGFD, PDS5B, PECAM1, PHACTR1, PHB1, PID1, PIP4K2B, PKD2L1, PLCB2, PLCE1, PLCG2, PLEKHG1, PLG, PLPP2, PLPP3, PMAIP1, PNPLA3, PPP2R1B, PPP2R3A, PRDM16, PRDM8, PRELID3B, PREX1, PRIM2, PRKAR1A, PRKCE, PROCR, PSD3, PSRC1, PTK7, PTPN11, R3HCC1L, R3HDM2, RAB5C, RAC1, RAPH1, RASGEF1B, RASSF10, RBMX, RBPMS2, RDX, REST, RGL3, RGS19, RHOA, RNF114, RNF213, RPH3A, RPL39L, RRBP1, RRP1B, RSPH6A, SAP130, SAYSD1, SCARB1, SCUBE1, SEMA3C, SEMA5A, SERPINA1, SERPINA2, SERPINH1, SF3A3, SGCD, SH2B3, SH2D6, SHROOM3, SIPA1, SIRT3, SKI, SKP2, SLC17A4, SLC18A1, SLC22A2, SLC22A3, SLC22A4, SLC27A6, SLC2A12, SLC5A3, SMAD3, SMAD7, SMARCA4, SMG6, SMUG1, SORBS2, SORT1, SOX6, SPC24, SPECC1L, SPINK2, SPPL2C, SPRED2, SREBF1, SRFBP1, ST3GAL4, STAG1, STN1, SWAP70, SYN3, TAB2, TAS2R1, TBL1X, TBX20, TBX3, TBXAS1, TCF21, TCF7L2, TDRD15, TDRKH, TENT5A, TFAP2B, TGFB1, TIMM29, TIMP2, TLCD5, TLNRD1, TMED10, TMEM106B, TMEM17, TMEM204, TMEM41B, TMEM91, TMOD4, TNS1, TNXB, TOM1L2, TOMM40, TPTE, TRIB1, TRIM22, TRIM39, TRIM5, TSPAN14, TTC29, TTC32, TTC34, TWIST1, TXNL4B, UBE3B, UFL1, UMPS, UNC13D, UNC5C, VAMP5, VAMP8, VEGFA, VPS11, VPS33B, WBP1L, WDR11, WDR12, WDR87, WIPI1, WNT9B, WT1, WWP2, XPO6, YBX3, ZC3HC1, ZEB2, ZFPM2, ZHX3, ZKSCAN1, ZNF32, ZNF335, ZNF507, ZNF652, ZNF77, ZNF827, ZNF831, ZPR1
Column: Datasheet1.xlsx-Suppl_Table_2-Closest_Gene

Genes (505): AAK1, ABCA1, ABCG5, ABCG8, ABHD2, ABI2, ABO, ACAD10, ACER2, ACTL7B, ACTR2, ACTRT2, ACVR2A, ACVRL1, ADAMTS3, ADAMTS7, ADGRL3, ADORA2A, AFAP1L2, AGT, AKAP13, ALDH2, ANGPTL4, ANKRD13B, ANKRD31, ANKRD55, ANKRD6, ANKS1A, AP1M1, APOA1, APOA4, APOA5, APOB, APOC1, APOC3, APOE, ARAP1, ARHGAP15, ARHGAP20, ARHGAP21, ARHGAP26, ARHGAP42, ARHGEF12, ARHGEF26, ARID4A, ARL15, ARVCF, AS3MT, ASAP2, ASMT, ATF6B, ATG16L2, ATP1B1, ATP1B3, ATP2B1, ATP5F1E, ATPAF2, ATXN2, B9D1, B9D2, BCAP29, BCAR1, BCAS3, BET1L, BLM, BLTP3A, BMAL1, BMP1, BMPR1B, BORCS7, BRAP, BSN, BSND, BUD13, C11orf58, C12orf43, C1S, C2, C5, C8orf34, CABIN1, CAMSAP2, CAPN9, CARF, CASTOR1, CAVIN1, CCDC30, CCM2, CCNL1, CCT6A, CD109, CDC123, CDC25A, CDH13, CDH17, CDK12, CDK14, CDK8, CDKN1A, CDKN2A, CDKN2B, CELSR2, CENPW, CETP, CFAP161, CFDP1, CFTR, CHRNB4, CLDN5, CLOCK, CMIP, CNNM2, CNPY2, CNPY4, COG5, COL4A1, COL4A2, COL6A3, COPRS, COPS8, CORO6, CPLX4, CRHR1, CRIPTO3, CRTAC1, CTAGE1, CTR9, CTSS, CUX2, CXCL12, CXCL8, CXCR4, CYP17A1, CYP20A1, CYP46A1, DAB2IP, DAGLB, DCLRE1B, DDX59, DEFB127, DHX38, DHX58, DMXL1, DNAH10, DNAJC13, DOCK5, DOCK8, DOCK9, DOK7, DRC3, DUS4L, DYM, DYNC2H1, DYNLRB2, EDNRA, EFHD1, EHBP1, EHBP1L1, EIF2B2, EIF4H, ELL, ETV1, EXOC3L2, FAP, FARP1, FBN2, FDX1, FER, FES, FGD5, FGD6, FGF1, FGF5, FGFR2, FHL3, FHL5, FIGN, FKBP5, FLT1, FN1, FNDC3B, FOXC1, FOXL1, FTO, FURIN, GABBR1, GEM, GGCX, GID4, GIGYF2, GNPDA2, GOSR2, GP2, GPR149, GPSM1, GRB14, GUCY1A1, H2BC13, HBS1L, HDAC9, HDGFL1, HECTD4, HHAT, HHIPL1, HJV, HLA-DQB1, HLA-DRB1, HMGCR, HNF1A, HNRNPD, HNRNPUL1, HOXC4, HPR, HS3ST2, HSD17B12, HSPB9, HTRA1, IBTK, IFIH1, IFT140, IGF2BP1, IL38, IL6R, ILRUN, INO80, IRAG1, IRX1, ITGA1, ITGB5, ITIH4, JCAD, KANSL1, KAT2A, KCNE2, KCNJ13, KCNK5, KCTD10, KDF1, KIAA0040, KLF2, KLF4, KLHL29, KSR2, LAMB2, LDAH, LDLR, LINGO4, LIPA, LIPC, LIPG, LMOD1, LNX1, LOXL1, LPA, LPL, LRATD2, LRP1, LRRC10B, MACC1, MAD1L1, MAD2L1, MAFB, MAGI3, MAP1B, MAP1S, MAP3K1, MAP3K11, MAP3K7CL, MAP7D3, MAP9, MARCHF1, MARK3, MAT2A, MBTD1, MC4R, MCF2L, MCL1, MECOM, MERTK, MFGE8, MIA3, MICA, MITF, MMP13, MMP24, MMP9, MORF4L1, MORN1, MRAS, MREG, MRPL14, MRPS6, MRTFA, MSL2, MTAP, MTHFD1L, MUC22, MUCL3, MYH11, MYO15A, MYO9B, N4BP2L2, NAA25, NAT2, NBEAL1, NCALD, NCOA6, NDUFA12, NEK9, NGF, NME7, NOA1, NOS3, NPC1, NR2C1, NRP1, NRSN1, NT5C2, OAZ2, OIT3, OR52E4, OSM, OSR1, OTUD7B, PALLD, PARP12, PAWR, PCCB, PCIF1, PCNX3, PCSK9, PDE1A, PDE1C, PDE5A, PDGFD, PDS5B, PECAM1, PHACTR1, PHB1, PID1, PIP4K2B, PKD2L1, PLCB2, PLCE1, PLCG2, PLEKHG1, PLG, PLPP2, PLPP3, PMAIP1, PNPLA3, PPP2R1B, PPP2R3A, PRDM16, PRDM8, PRELID3B, PREX1, PRIM2, PRKAR1A, PRKCE, PROCR, PSD3, PSRC1, PTK7, PTPN11, R3HCC1L, R3HDM2, RAB5C, RAC1, RAPH1, RASGEF1B, RASSF10, RBMX, RBPMS2, RDX, REST, RGL3, RGS19, RHOA, RNF114, RNF213, RPH3A, RPL39L, RRBP1, RRP1B, RSPH6A, SAP130, SAYSD1, SCARB1, SCUBE1, SEMA3C, SEMA5A, SERPINA1, SERPINA2, SERPINH1, SF3A3, SGCD, SH2B3, SH2D6, SHROOM3, SIPA1, SIRT3, SKI, SKP2, SLC17A4, SLC18A1, SLC22A2, SLC22A3, SLC22A4, SLC27A6, SLC2A12, SLC5A3, SMAD3, SMAD7, SMARCA4, SMG6, SMUG1, SORBS2, SORT1, SOX6, SPC24, SPECC1L, SPINK2, SPPL2C, SPRED2, SREBF1, SRFBP1, ST3GAL4, STAG1, STN1, SWAP70, SYN3, TAB2, TAS2R1, TBL1X, TBX20, TBX3, TBXAS1, TCF21, TCF7L2, TDRD15, TDRKH, TENT5A, TFAP2B, TGFB1, TIMM29, TIMP2, TLCD5, TLNRD1, TMED10, TMEM106B, TMEM17, TMEM204, TMEM41B, TMEM91, TMOD4, TNS1, TNXB, TOM1L2, TOMM40, TPTE, TRIB1, TRIM22, TRIM39, TRIM5, TSPAN14, TTC29, TTC32, TTC34, TWIST1, TXNL4B, UBE3B, UFL1, UMPS, UNC13D, UNC5C, VAMP5, VAMP8, VEGFA, VPS11, VPS33B, WBP1L, WDR11, WDR12, WDR87, WIPI1, WNT9B, WT1, WWP2, XPO6, YBX3, ZC3HC1, ZEB2, ZFPM2, ZHX3, ZKSCAN1, ZNF292, ZNF32, ZNF335, ZNF507, ZNF652, ZNF77, ZNF827, ZNF831, ZPR1
Column: Datasheet1.xlsx-Suppl_Table_2-Standardized_Gene_Name

Genes (73): ABO, ADAMTS7, ADTRP, AKR1E2, ANKS1A, APOA1, APOA5, APOB, APOC1, APOE, BRMS1L, CELSR2, CNNM2, COL4A1, COL4A2, CXCL12, CYP17A1, EDNRA, EMP2, GGCX, GREM2, GUCY1A1, HHIPL1, ICA1L, IFTAP, IL6R, INTS7, JCAD, KCNE2, KCNJ6, KLHL22, LDLR, LIPA, LPA, LPGAT1, MED15, MIA3, MRAS, MRPS6, MYOZ2, NBEA, NECTIN2, NT5C2, PCSK9, PDE9A, PDGFD, PEMT, PHACTR1, PLPP3, PRKD1, RAI1, RAP1GAP2, RAPH1, RASD1, RGS7, SH2B3, SLC22A3, SLC5A3, SLC9A9, SMG6, SMLR1, SORT1, TCF21, TEKT5, TENM2, TMEM200A, UBE2Z, UNC13C, VAMP8, VTCN1, WDR12, ZC3HC1, ZPR1
Column: Datasheet1.xlsx-Suppl_Table_3-Closest_Gene

Genes (74): ABO, ADAMTS7, ADTRP, AKR1E2, ANKS1A, APOA1, APOA5, APOB, APOC1, APOE, BRMS1L, CELSR2, CNNM2, COL4A1, COL4A2, CXCL12, CYP17A1, EDNRA, EMP2, GGCX, GREM2, GUCY1A1, HHIPL1, ICA1L, IFTAP, IL6R, INTS7, JCAD, KCNE2, KCNJ6, KLHL22, LDLR, LIPA, LPA, LPGAT1, MED15, MIA3, MRAS, MRPS6, MYOZ2, NBEA, NECTIN2, NT5C2, PCSK9, PDE9A, PDGFD, PEMT, PHACTR1, PLPP3, PRKD1, RAI1, RAP1GAP2, RAPH1, RASD1, RGS7, SH2B3, SLC22A3, SLC5A3, SLC9A9, SMG6, SMLR1, SORT1, TCF21, TEKT5, TENM2, TMEM200A, UBE2Z, UNC13C, VAMP8, VTCN1, WDR12, ZC3HC1, ZEB2, ZPR1
Column: Datasheet1.xlsx-Suppl_Table_3-Standardized_Gene_Name

Paper: PMC11965610
